Gene lists read by software from the paper's tables and supplementary files (Rummagene). Names were converted to human gene symbols, whatever the organism studied; row order is not kept.

Genes (19): ABCB1, ABCC1, AKT1, BCL2, BRCA1, BRCA2, EGFR, ERCC1, HDAC1, IL6, MAPK1, MTOR, NFKB1, PARP1, PIK3CA, STAT3, TNF, TNFSF10, TP53
Column: 13048_2020_Article_627.nxml--Gene
Caption: find out important molecules in platinum resistance mechanism, PPI network was generated with Cytoscape (V**3**)  The top nodes (degree> 20) in platinum-resistance related PPI networkTP53HSP90AA1ESR1AKT1BRCA1EGFRCTNNB1CASP3HDAC1MAPK1STAT3MAPK8SP1GSK3BCDKN1APARP1BCL2CASP8

Genes (18): AKT1, BCL2, BRCA1, CASP3, CASP8, CDKN1A, CTNNB1, EGFR, ESR1, GSK3B, HDAC1, HSP90AA1, MAPK1, MAPK8, PARP1, SP1, STAT3, TP53
Column: 13048_2020_Article_627.nxml--Node

Paper: PMC7066848
